Paper: PMC5477126
Source: Rummagene, which extracts columns of genes from supplementary tables. Genes are given as human symbols even where the study used another organism, and not in the table's order.

Column: 12979_2017_Article_92.nxml--TFBS_1
Caption: for description, to analyze the cis-regulator regions of genes differentially expressed with age (Table **4**)  Cis-regulatory analysis of genes differentially expressed (FDR ≤0.05) during aging by oPOSSUM-3IRF1HOXA5TFBSTP53GfiArTEAD1TBPFEVNFIL3Lhx3Pdx1FOXF2NR3C1Stat3SPI1ELF5Egr1Prrx2
Genes (11): ELF5 FEV FOXF2 HOXA5 IRF1 NFIL3 NR3C1 SPI1 TBP TEAD1 TP53
